Source: Rummagene, which extracts columns of genes from supplementary tables. Genes are given as human symbols even where the study used another organism, and not in the table's order.

Genes (8): ACE, CA9, CEACAM5, EGFR, ERBB2, FOLH1, MET, MUC1
Column: KONI_9_1777064.nxml--Antigen
Caption: success achieved with CAR T-cells in B-cell malignancies for solid tumors have been disappointing. **Table 1**  Completed clinical trials of CAR T-cells in patients with solid tumors: target, outcome, and relevant toxicitiesHER2MesothelinIL13 Ra2IL13Ra2EGFRTAG72PSMAACECAIXGD2EBVEGFR vIIIc-MetCEACAM5MUC1

Paper: PMC7466853
